Paper: PMC9837048
Source: Rummagene, which extracts columns of genes from supplementary tables. Genes are given as human symbols even where the study used another organism, and not in the table's order.

Column: 41467_2022_35619_MOESM3_ESM.xlsx-Figure_2d-Unnamed_3
Genes (25): CDH2, PAX6, EPCAM, PAX3, CRIPTO, TWIST1, HIF1A, WNT4, MKI67, CDC6, LDHA, TWIST2, VIM, DPPA4, HK2, FOS, ENO1, IRX1, NANOG, PAX7, POU5F1, PTN, TOP2A, VEGFA, IRX2

Column: 41467_2022_35619_MOESM3_ESM.xlsx-Supplementary_Fig_5-Unnamed_9
Genes (282): RGS3, SH3BGRL3, PKDCC, PHLDA1, SEMA6A, GPI, PGK1, P4HA1, PEG10, CEMIP2, SYNE2, CEBPZ, GRID2, INSIG2, MYL12B, CNTNAP2, IGFBP6, CLDN4, MARCKSL1, EZR, WNT4, DDIT4, FABP5, PBX3, B2M, SMS, EPCAM, ATP2B1, PAX3, SLC2A1, NLRP1, FTL, PLIN2, CDH2, ATF4, PHLDA2, PAM, RPS27L, CD24, CITED2, DUSP4, PDPN, ARHGAP15, SNRPN, TMSB4X, CNMD, L1TD1, ID1, PRTG, TLE4, PYDC1, WLS, JUN, TMSB15A, BUB3, KRT18, MXD4, NR2F1, S100A10, MT-ND4, FBLN1, ODC1, MT-CO3, TPM1, HMGB3, SAP18, SAT1, ARF4, PRDX1, SDK2, TKT, SLC3A2, ANXA2, LDHA, RHOB, CTSV, GUCA1A, PTN, HLA-A, S100A11, ZEB2, PLK2, MEIS2, MT-ND2, JUND, YIPF2, TPBG, IER5L, FTH1, PFN1, SERPINE2, JPT1, CNN1, HMGN2, RIPOR2, IER3, TUBA1A, IGDCC3, TNFRSF12A, PHLDA3, OTX1, RARRES2, IGFBP2, CFAP95, GAP43, CDH1, MT-ND1, CKB, ARLN, CSTB, SEPHS1, TENM4, POU5F1, USP9X, TERF1, VCAN, FLRT3, KRT7, OTX2, GPC3, CPE, SQSTM1, CENPF, CAVIN3, FADS1, TPM3, JUNB, PGAM1, DUSP1, UBE2S, NMRK2, KRT19, APOE, RAB25, DLK1, H4C3, KLHDC8B, HRK, ZFP36L1, FOXH1, MAP1B, IRX1, CRABP1, KLF6, POLR3G, COLEC12, CDKN1C, TPI1, BNIP3, CLDN6, JMJD1C, MKI67, FLNC, RPS26, DAAM1, ELF3, NR6A1, PHC1, MT-ND3, MSX1, PMAIP1, CRIPTO, PDLIM2, NR2F2, GLI3, HES4, EPHA7, FABP7, ADM, ZNF521, PPP1R14B, CYB5A, IER2, DST, MAP7, TAGLN, MT-CYB, UPP1, FOS, DPPA4, HES1, ESRP1, AP1M2, ANKRD37, CCN1, MDK, TMEM158, PAX6, PYCARD, GCHFR, GADD45B, NDRG1, GADD45A, ID4, NDUFS5, DDT, PPP1R15A, PLAAT3, RCN1, EIF5A, P4HB, HMOX1, DDAH2, BOC, ATF3, NUCLEOLIN, ASPM, METRN, MT-CO1, PTMA, ID2, DDIT3, LIX1, PPIA, KPNA2, HSP90AB1, HERPUD1, CAMK2D, MAP2, CNTFR, THY1, CALD1, GAPDH, HLA-B, EIF1, NEU1, ATP5PD, DNMT3B, HSPD1, GDF15, VGF, TUBB2A, CENPV, GREB1L, PIM3, RND2, SMC4, ARL6IP1, EPHA4, ARL4C, CCNL1, EFNA5, DMKN, MAPK10, FST, APELA, CLDN7, FZD3, MFGE8, CD9, TUBA1B, NPM1, PEBP1, EGR1, TALDO1, ENO1, MT-ATP6, MT-CO2, SLC2A3, HLA-C, SP5, ZFHX4, FAM162A, PDLIM7, CCND1, BTG2, CD63, AK4, WEE1, PTMS, IGFBP5, PODXL, FJX1, SESN3, HNRNPR, RRAS2, PLAU, UBC, LMNA, UGP2, BBC3, MAD2L2

Column: 41467_2022_35619_MOESM3_ESM.xlsx-Supplementary_Fig_8-Unnamed_2
Genes (12): TOP2A, CDC6, LDHA, TPX2, MKI67, HK2, MCM6, ENO1, HIF1A, SLC2A1, PCNA, VEGFA
